Gene lists read by software from the paper's tables and supplementary files (Rummagene). Names were converted to human gene symbols, whatever the organism studied; row order is not kept.

Genes (7): KRT1, KRT4, KRT5, KRT10, KRT3, KRT9, KRT7
Column: pone.0314945.s002.pdf-0-Koala

Genes (12): KRT20, KRT16, KRT27, KRT15, KRT19, KRT26, KRT25, KRT14, KRT18, KRT17, KRT23, KRT24
Column: pone.0314945.s002.pdf-1-K13

Genes (8): KRT32, KRT40, KRT38, KRT37, KRT36, KRT39, KRT34, KRT31
Column: pone.0314945.s002.pdf-2-K28

Genes (9): KRT37, KRT40, KRT16, KRT39, KRT10, KRT38, KRT14, KRT17, KRT15
Column: pone.0314945.s004.pdf-0-Unnamed_0

Paper: PMC11658483
